Paper: PMC2947499 (part 1 of 2)
Gene lists read by software from the paper's tables and supplementary files (Rummagene). Names were converted to human gene symbols, whatever the organism studied; row order is not kept.

Column: pone.0013020.s013.xls-Sheet3-TableS_2_List_of_MRIs_associated_the_Promoter_of_genes_in_CD19_B-cells
Caption: located in the 5′-end of the genes in CD19+ B-cells can be found in **Table S2**  List of MRIs associated with gene promoters in CD19+ B-cells.(0.06 MB XLS)  Click here for additional data file
Genes (190): RNF17 DLGAP1 CYB561 TAF9B DHX15 NRTN CCDC8 SDCBP2 PIGQ MED28 PARP11 GPR6 SOHLH2 RANBP10 RPL11 SCAMP1 ZP1 FAM151B TSPY4 PRRC1 NDUFA13 MST1R ARFRP1 FIS1 IPO9 EPHX4 EIF4G1 CACTIN KLHL12 HAL FAM47A PCGF3 KLHL30 UCN CALHM3 GNA14 LEP CSNK1G2 CIDEB NIPA2 TNRC6A PEG10 CYFIP1 TSSK6 ZNF200 TIGD3 MYH7B AIFM3 ELOB INSL3 SHCBP1L KLHL41 CLDN10 DLG5 SCNN1D PNLDC1 ZNF532 CCDC88C VHL BSG USP17L2 USP8 ARPC1B RNF130 NDEL1 H2AB2 GARIN3 UBE2U HLA-DQA2 ADGRE3 DCAF4L1 TDRD6 ASZ1 H2BC1 TSPAN2 OPN1SW MSH2 HDGFL1 SLC22A16 RNF19B ZNF469 GPR32 C12orf56 NEDD4 VPS13D KBTBD6 SLC25A31 PDE11A NDRG3 KRT78 PDE6B TSNAXIP1 SETDB1 LEFTY1 GUF1 GRIK5 ENPP7 NIFK RANGAP1 LCN9 SH2B3 SLC6A19 CRYBB1 OSGIN2 CDRT15 NEFH GCFC2 CRISP2 PPP1R2C NYAP2 ELAPOR2 CENPB HSPA4L TAS1R3 KIF3B IGSF11 RPL10L SMIM15 SCIN RPS6KB2 FN3KRP PDHA2 BCL6B ESRP2 ADAM7 DCAF4L2 COX6A2 OCEL1 MUS81 SPACA1 SOHLH1 CROCC ATP6V1G1 LIMA1 WDR45B CD81 AMBP PCSK6 TEX55 RIF1 TACC2 DLK1 TRIM60 FRG1 HOXB1 IGDCC3 ZGPAT SGCE KAT5 ICA1L STEAP3 FZD9 DUS3L MSANTD1 GSPT1 ACTL7B C16orf90 NLRP4 HIPK4 ADARB1 RHPN2 AADAT PRDM9 DAD1 TPO POTEB PNPLA6 MAPK14 TRIM54 INSL6 SLC25A52 H2AC1 TCEA1 RGS3 ZMAT3 MRGPRE PEX5L PLCB1 STK31 LRRC15 HOXA5 DDX4 CLDN23 POR SSTR5 ERF H4C7 HOXA4 LHFPL5 NPRL3

Column: pone.0013020.s015.xls-Sheet1-Unnamed_11
Caption: promoters were enriched with H3K27Me3, and 548 promoters were bound by Suz12 (Table S3, **S4**)  List of genes marked by H3K27Me3 in the promoter regions in RL cells(0.57 MB XLS)  Click here for additional data file
Genes (1763): NANOGP8 SERPINA3 IL7 NR2E3 PPY DEFB109B MYOF SPTB SEPTIN3 CAV1 KRT38 MATCAP2 KRT17 NBPF10 PDZD2 CPA3 CCR2 NR2E1 BAIAP2 RAG1 RAB3IP NRG2 AQP1 ARFGEF3 KRTAP5-6 POLR2J2 GPHA2 TLR2 CHST3 MYO18B CRYGN ZNF660 KCNE4 WFDC5 ABCC8 MAP1A KRTAP5-2 P3H3 NMUR1 ADGRF5 TRPV5 LELP1 CLDN10 TMEM25 CCL14 KRTAP5-9 CPZ OR52E2 PIANP DCN IFIT1B TGFBI CES5A FSTL3 AMOTL2 C3orf52 KCNA5 GSDME TAMALIN MSI1 CDRT4 CGB7 TTBK1 RFX6 KRTAP10-4 SH3D19 BHLHE41 AQP9 CT55 HNRNPUL1 HMG20A MARCHF4 OR6B2 FBN3 IGFL3 SELE HACD4 CDYL TPBG OTOA OR52M1 LRIT1 XCL1 P4HA2 KRT85 TRIM43 ITIH3 FGF6 COL4A5 KRTAP26-1 INSL5 S100A10 TEX26 FUT3 SLC25A51 COL5A3 KLHDC7A KIAA1755 PGA5 GCAT CKMT1A BRINP2 SLC34A1 AGXT2 CPA6 ARHGAP20 CCL11 EPHA10 ADAM30 SPMIP4 PADI3 ANGPT1 SALL4 BMP7 ATXN7L1 WDR64 OR1S1 CELA3A TM4SF20 EYA2 SCGB1A1 HOXA10 AQP7 DMBT1 OPTC KRT20 SYT8 OR4F21 GAS6 DEFB104A MARCHF10 IGFBP1 DTNA SLC4A10 IGSF11 IFTAP PLEKHG3 UBQLN3 HOXB9 APOH GOLT1A FEZF2 CLC ANXA5 TPO OR2T29 KCNK10 OR2Y1 BCAN SLC27A2 SLC2A13 HABP4 GFRA2 PRPH SLN LCE1B CEP72 TLX3 SPMIP5 GAST GSTA1 KRT34 NFATC2 SNCA UGT1A9 LIPC RDH8 CPN1 PLGLB2 NBPF8 MUCL3 GOLGA6B PLXNA4 AADAC ZNF239 MASP1 CD58 PSG1 PTPRE RNF112 BICD1 MLN PAGE1 C1QTNF1 NTN4 DZIP1 HCK VWA5A SSTR5 YAP1 DEFB103A CRYAB KRTAP9-3 CXCR2 PSG11 EDN3 H1-7 CRCT1 SLC13A4 SIRPG CACNA2D4 PRSS3 KRT6B MPP7 ZFHX3 PDE1A OR2W3 DOCK4 CALCA EFNA1 CES1 PPARGC1A PRR15L UGT1A8 UPK2 AKNAD1 ZFHX4 KCNA1 TNNI2 GOLGA6A TMEM125 LALBA KLK12 EGR4 CCDC40 PROP1 SYT15 KRT39 HS3ST3B1 MAMDC2 KRT23 RBMY1B RHOJ SERPINB13 S100A9 CLCNKA RNF186 KCTD18 KRT26 UCHL1 OLIG3 CRYM FASLG SCGB1D4 RPL29 TP53AIP1 ACVR1 MBD3L2 CSH2 CIMIP1 MYO7A SLC4A1 DAZ2 C1orf116 SFRP4 LGI3 GJB1 FZD1 PRUNE2 SPTBN1 ACTL7A ST14 IL17A KRT36 ARR3 MOGAT2 KRT19 PRB2 NXF2 KALRN CCL7 PLEKHA4 UACA ACSS1 OR10A3 PCK1 VEPH1 BPIFB6 CYB561 TNN ARHGAP29 NEFH KLK13 TMEM237 OGDHL BRD3 WNT5A GK2 PHACTR3 LILRB4 F13A1 ERICH5 OR6A2 PVALB SFTPC SDR16C5 IL1RAPL2 TNFRSF19 CPNE8 ALDH3A1 CIAO2B SEMG1 XDH OR52A5 SH3BGRL2 GAS7 GRB10 MLYCD KRTAP5-7 DCANP1 NTF4 HSPB7 OLFM4 OR4F3 GAGE7 MGAT4A TNP1 SYN2 IL3 CD99L2 OR6B3 ATP6V0A4 ENTREP1 PHLDB2 TNNC2 TH ARMC3 SPIC HEPN1 GPC6 DPP4 TBC1D3 TUB SCG3 TNS1 FGD1 CYP2F1 SHISA4 C2 TGM5 SLC5A4 GALNT16 PRKAG3 WWC2 CFAP161 PROK1 ZNF705A CRYBA2 STON2 GOLGA8B BLVRA SEMA6C PRAMEF1 SLC13A2 GALNT5 KRTAP13-1 IFNA10 SUN5 CLEC3B NPPB KRTAP9-2 NEUROD6 SLCO2B1 RASGEF1C RBMY1F CISH IGF2 LHX5 ROBO4 H1-0 MSMB COL12A1 KMT2C SMCO4 KLK3 MRGPRX4 MYOM2 NOS1 IL26 LAMB1 HHATL GPR162 ESRRB RXRG NOG DEFB130A MC3R MAP2K6 CFTR DAZ3 TNNT1 ITGB8 BMP1 LIMS3 KEL OR2F1 LCE3D CARD10 SACK1F ULBP2 RIMBP2 MICA SLC12A8 OR10AD1 PRSS1 TBC1D3B TEKT3 UPK1B BCL6B KRTAP19-1 CACNB4 CSHL1 BMP8B OR7A17 ROBO2 OR2T2 TMPRSS6 SUN3 RNASE3 TSGA13 OR51T1 OR10V1 TRDMT1 SPECC1 ADCY4 ST8SIA2 DUOX1 SLC18A3 TP53INP2 LRRTM2 SCGB1C1 SBSN UGT1A7 BACE2 TNS4 CALCR WFDC3 UGT1A4 OR51L1 ZNF704 ZNF648 SHANK1 PHOX2B KRT6C OR2M4 CGB1 MGST1 ATP1B1 KIRREL2 NRCAM GAGE4 ASAH2 CLN3 FAT2 SPATA20 TMEM26 TRIM62 OR5K4 GP2 PPP1R15A CTAGE6 MYOCD POU5F1 VAX2 SCGN SP6 SNX21 DMRTC2 PLPPR4 HNRNPCL1 SCN10A ITGA8 ELAVL4 MAGEA3 TMEM119 NOS3 ACTL7B WFDC10A RBMY1E FEV TSPAN12 GATA2 SLC24A5 OR4F6 DMRT3 HOXA13 SERPINB11 SCARA5 OR3A2 OR6C65 LAMB3 PLIN1 C7orf33 ATP9B CBX2 PTPRG ADGRF4 ROPN1B OR51I1 PRAMEF5 PAPOLB KCNK16 CDA CLRN1 KRT2 OR10H5 EML1 SULT1C2 TBX20 MYO1A GPR4 NDRG2 PRIMA1 CHAT SYT13 EPDR1 EDN1 SYMPK TCHHL1 HIPK2 GAD1 DEFB118 EXPH5 GTF2E2 IL11RA GOLGA8F TXNRD2 CSNK1A1L FRMPD1 FGF1 KCNT2 RIN2 KRT82 SPRR1A VPS37B IGFBP5 GJB2 B3GALT1 UGT1A3 DEFB123 OR4X2 SLC5A2 ODF4 OR1E2 CSAG2 DPPA3 LBX1 OR2J3 FABP6 SOX5 ACSM6 AZGP1 HPR COLQ TFAP2D NEBL SEMA5B SCEL IL12A KRT5 TAAR6 KCNN4 FBXL16 HPSE GNG8 SLC7A14 KRTAP4-4 GGTLC2 CCL17 CFAP107 TSPAN6 CNIH3 CNGA2 TMCO5A LRP6 PLA2G2A GUCA1A KCND2 GPHB5 LOC102724197 PRXL2C LCE1C CES2 ZMYND15 AJUBA KRT35 C1QA TECTA FBP2 GCNT4 GAGE8 MFRP PPM1J POLR3C FAP SYNJ2 TAAR9 LCE3E PIP5K1B COL25A1 DIRAS2 MYH11 OPN5 TGM2 TREM2 ANKRD1 STBD1 SEZ6 NXPH2 CDH13 TCIM DAZ4 BMS1 RNASE11 OPN3 PATE2 OR52I2 TEX55 RRAD PGBDF PLAAT2 GLIS1 APCS NELL1 CPVL PRAMEF10 TREML4 SYT2 MCC PRICKLE2 PIWIL3 IRGC OR6N1 MYL3 EREG CACNG2 REST FAM151A CD207 KRTAP3-2 ICA1 HOXB8 PRAMEF6 MARCO CR1 SCGB3A2 CARTPT MMP27 GALNT15 OR2AT4 OPCML KCNK2 HTR2A ANKFN1 IL31RA GABRQ RAB6C BMP4 MSL3 ANKRD7 NAE1 MAGI3 MS4A3 FAM180A CXCL16 SLC36A2 DEFA1 LRP1B MPP4 MYLK OR51M1 NR1H4 PXYLP1 PTHLH MECOM FOXA3 GPR37L1 GRM8 RTKN2 OR4B1 CDH12 FCAMR BMAL2 MC2R TEKT1 NRGN BNC1 MYOM3 OR5P3 LIM2 CRYBB2 CD9 KLHDC8A ABHD1 ATP5MC2 GARNL3 OR2T5 AGMAT RNF183 SLC6A14 SPINK1 ANXA8 DLK1 KIRREL1 BRDT ADAMTS10 SPON1 LIF TGM7 OR1N1 CRYGA GALNT8 SPRR2D CDX1 MUC4 FNDC4 CCL20 PSG2 DRD5 HOXD9 S100A7A CCL2 TAAR8 DEFA5 OR2H2 AHSG OR7C2 UBL4B GPR62 GLI2 MT1H MYT1 ALDH4A1 ALPI SCIN PLG TCP10L TOP1MT PATE1 PACSIN3 CCN5 CALD1 KCNJ9 S100A14 DOCK3 RBMY1A1 KRT222 KRTDAP KRT75 ATN1 SIX6 ZNF630 WSB2 CCL21 OAF FLG ADD2 CABS1 NAT8 HOXB1 CMA1 OR8B4 RGS8 HSD3B1 TP53TG3 MOBP DCT GPRC5A ENPP5 CPD CGB5 BPI LHX6 HOXB6 SOSTDC1 BPIFB4 PHOX2A SLC1A3 PDLIM4 HHLA2 BEST2 MRGPRX1 LIFR KRTAP9-4 KRTAP12-3 GSTA2 GML FAM86B1 PAEP CYBRD1 MSC PSG6 ATP2B3 SLC17A1 CAV3 CARD14 TRIM74 KRTAP5-4 CIMAP1A FABP7 EPS8L1 KRT24 KIR2DS4 WWOX KRT40 EPX TAS2R42 TM4SF1 ASIC2 CACNG4 PPP2R2C USP17L2 LCE2C RORA LGI1 LGALS7 SPATA19 AAK1 INKA1 ADH1B TRIM29 TMEFF2 TBC1D3C SIDT1 GYPA CD4 OR2M2 FGF17 LRRC75A PAPPA2 SLC36A3 TGFB2 CASP14 PI3 KSR1 MYO1F SERTAD4 HP INSL4 COX7B2 FMOD ELN IGFBP2 CGB8 TMEM270 R3HDML BCAS1 PROK2 SYNPR OXCT2 SGPP2 KCNJ15 SERPINA12 ANKRD60 QSOX2 SPACA3 PANX2 HOXC8 SERPINE1 ETV4 RNF17 EDNRB KRTAP5-10 ADAM20 MTNR1B CGREF1 EVA1C OR56A4 SOX2 ASAP2 SLC8A3 MYOZ3 GAP43 OR11L1 IL36G KCTD12 MSX2 SYNE3 TFPI2 SPANXN5 PCBP4 EPHB3 IP6K3 EPPIN ACKR1 OR2G3 DOK5 COL1A1 GPR3 SEC14L3 DEFB105A CPA2 FGF23 POU2AF2 SLC40A1 HSD17B2 CALB1 ADCY1 SERPINA6 IL27 TGM4 POMC A2M TMEM45A OR51S1 SIRPA TBC1D32 DMTN CD44 KRTAP10-10 PRKACG SLC26A3 ROPN1 SPANXA2 YWHAQ STK33 CA1 OR2T34 TRPV6 HLA-B PBX3 DNAI1 SDSL XAGE3 ZFYVE28 WNT5B CITED1 NANOG CALML5 HOXD3 NOSTRIN HNF4A CADM3 PNPLA1 PPBP OR4S1 CDH22 AXL IL1R2 IFNA21 IL25 LMO3 MMP21 PRAMEF8 HNF1B OBP2B CLXN OTOP3 ZP4 SGCD OR10H2 OR52E5 IGFBPL1 OR10G3 MIMS2 AMTN NBPF1 ANXA8L1 ABCG4 SCP2D1 SLC5A1 OR6K2 UGT2B15 NTNG2 NOC3L AMY1C GRIN3A ARMC8 SPAG11B RAB37 DEFA3 MITF HGF CNGB1 GGTLC1 HOXC11 MOCS1 STARD13 GDF2 FAM234B DKKL1 LRRC23 CGB2 PCDHB14 OR2D2 ARHGEF19 ACOXL TARS3 ABCC3 ENHO FRG2 OR1G1 ATP13A5 CA5A CIB4 CMTM5 PRSS16 REEP1 FKBP6 ABCA4 AQP12A TSPAN5 SPICE1 UNC5CL TSPO2 PITX2 GKAP1 RBP5 DPY19L2 NOTCH2 GLTP ASCL1 SLC38A3 FILIP1 KRTAP4-12 KLF11 HOXC10 RHBDL3 IL24 AMY1A HSD11B2 CBY2 IL16 CAPN5 CLEC4C C22orf31 SEMA4C KRTAP12-2 KRT13 ARID3C SH3TC2 XCL2 FABP1 GUCY1A1 IQSEC3 NXPE1 THPO MOGAT1 GARIN2 CDH16 DAB1 RGS12 GAGE6 LCN1 OR8A1 IL17RB LYPD5 MMP24 HYLS1 PSG5 BDNF ADAM23 SLC22A23 TSKU SPANXB1 CST11 MYLIP GPR179 CXCL17 OR10A5 TFAP2E GLUL RARB ROBO3 DNAL4 TNMD LHFPL6 CD300E ATP9A PSG8 NR4A3 PRB3 MAGEA6 IGFL1 FMNL2 RBP1 BPIFB2 IL17F SIM1 CTLA4 CCL24 PBOV1 STON1 GAPDHS FAM107B CRMP1 OR1J2 GDPD4 GIMAP1 ZNF215 DISC1 SSTR2 KRT83 RNF175 C4BPA TAS2R9 OR8B3 TMEM176A CEMIP2 CNMD ABCB11 DEFB106A BPIFB3 CIB3 RBMY1D CD1E EPN2 ABCC4 KIR3DL1 CLPP INHBA POMZP3 OR4C3 LHB CNDP1 OR6B1 TRIM31 ZDHHC19 ECE2 WFDC2 ALDH3A2 IL36A MYH6 GABBR1 DCTD SLAMF8 CCN4 PRAMEF4 PRAP1 FXYD6 GLRX3 RIC3 DGKK LMNA GRIK5 TFF3 GJE1 ITM2C PPFIBP1 GPR101 PABIR1 TEX101 NEUROD2 ADORA1 EMID1 CTBP2 MARVELD3 CREB5 TRPM3 PANX1 DPP10 TEAD3 SLC60A1 HAPLN2 MMP3 CEP15 PSG4 TFF2 FHL5 ATP2B2 OR6M1 CBR3 TPM3 DLX5 GJA5 NBPF9 CYP4F8 CLSTN3 IFI27L2 C10orf120 CCL15 SNAI2 SPOCK1 SPATA46 AFDN PRMT8 EVX1 ZNF322 KRTAP4-7 NKX2-5 OR2A2 TMPRSS3 HOXD10 FBXO25 PADI1 ZNF277 TMEM92 PCP4 PRB1 MRGPRX2 PSG7 MUC21 CTNNA1 DLX4 GAGE1 ZDHHC22 OR2T35 HIPK4 LRP4 TXNRD3 MT1F OR9A2 SMO SFTPA1 KRT6A PRLR TSLP KRT84 LHX9 GJB3 SLC2A4 SCGB1D1 TCF21 CCKBR GNG12 WFDC12 ITIH5 COL4A6 YIPF7 ISLR INA HOXA11 UBE2Q2 DLL4 ENPP6 CYP2A6 ADRB2 HMGCS2 DLGAP4 TAC4 PTPN3 WFDC8 KRT28 C11orf52 KIR2DS2 DMKN GKN1 TTLL7 WLS TSPAN9 ATP6V1B1 MAGED4 RNASE7 B3GALT5 COL6A3 KLK6 CFAP100 TLCD5 KRT27 BPIFA3 SLC37A3 FGD5 BDKRB1 DYDC1 PTGIS SOX4 ZMAT4 DNAJB8 SLC26A9 LMTK2 GJC1 MT1G C2orf66 DUSP23 CAMK1G USH1C OR1F1 TAFA3 SPZ1 ASIC1 IL38 SYNPO LRRC15 ADGRG7 CYP3A43 KCNK18 CYP3A7 C6orf15 PRSS2 LMOD3 PPP1R1A CLEC1B WFDC9 DNAH2 P2RY6 ADGRV1 CCR5 ATP4A VIPR2 SPC25 PDE4DIP AGXT NECTIN1 TULP1 CHDH SLC25A47 DUOX2 SYCE1 ENO2 RASSF9 CCN2 FOXP2 TUBE1 ACO1 XKR7 ARHGAP24 NES NOD2 REG4 PSG3 GRM1 IL6 CRX GREB1 ACOT11 KRTAP3-1 KRTAP5-11 MOB3B MAPRE3 MMP20 PRR5 CYP3A5 RBMY1J SLCO5A1 PAX7 TBC1D21 KRTAP10-7 CFB KRT14 STRIP2 CAMK2A SPRR2G PTN OR4F29 PLA2G10 TMEM176B WFDC6 SLC22A2 ZNF507 NME9 OR13C2 SPANXA1 MOG SOAT2 NEUROG1 GNG11 DDX52 KRTAP10-3 RAG2 TMCC2 CLEC4F ARX OR8B12 UGT1A6 PRY2 PGM5 ZP2 PLGLB1 FXYD2 TRIM50 NRXN3 POU4F3 AMOTL1 CEACAM5 NLRP14 SORBS2 IFNA7 CD274 ADRA1B ZNF574 HEYL CYP2A13 MDGA1 OR10G4 GATA4 KLK2 CMSS1 IQGAP2 SLC2A10 SLPI ACR GPR45 DYNC2LI1 STX1B OR6C74 MAPKAPK3 PLP1 MEIS1 STRC OLFM2 TTLL2 CELA3B GAGE5 TFAP2B OR9A4 APOLD1 IGFL2 GAS2L3 PLB1 OR10G8 OR51D1 OR10K2 SERPINB10 S100A16 SLC6A20 KIRREL3 MEOX1 PSG9 TRIM49 RAB3C ZSCAN12 GCKR FBXO17 LYPD4 PERP LHX1 SPMIP8 LRTM1 HMGB4 OR8B8 OR10G2 GCM1 KCNAB1 SDK2 ESM1 KRT15 RAB3B UBASH3B TEX15 SLC22A17 COL1A2 TINAG OR9K2 RDH13 ADAMTS18 SCARA3 TAS2R60 PHACTR1 HTR1E COL9A1 PAX4 LACRT BSPRY ARNT2 ZMAT1 NPVF HRH2 ITPKA PAPLN SPRR2E NPSR1 CCN6 DDO DNTTIP1 FSHB SLC44A5 TST PLAT TM4SF4 STMN4 S100A8 SERPINB7 CELF3 KRT72 GIMAP5 SERPINA5 OR1I1 KRTAP10-1 KRT3 SLC45A2 CSMD2 NOX3 ZNF423 CEACAM16 VDR C3 SLC32A1 BPIFC TRIM73 THBS1 RGPD5 DCD ISM2 KCNIP1 SPATA9 OR1E1 GUCA2B RP1L1 KRT86 SP7 SYT12 MUC1 RPS6KA2 CDH26 HOXC12 GJA8 SMARCD3 ERN2 GABRB1 PAK3 OR10H1 MGP SERPING1 EXT2 KRTAP6-3 TEAD2 ORM1 MYOG ALPK2 GRHL1 UBD OR4N4 IGSF9 ZSCAN25 SLC17A4 ZKSCAN7 RSPO1 HRH1 NBPF14 AQP6 VANGL1 GAL3ST4 CAPN13 CCL16 KLF3 ITGA6 DEFB136 CACNA2D3 MYH7 OR51E1 HSPA12A SKAP1 OR2S2 SLC6A1 LCE5A NSF SLFN11 GIMAP7 HOXB7 PIP KRT73 KRTAP4-2 UGT1A10 MT1A CCDC80 EMP2 RTN1 SEPTIN4 OR4K2 LNX1 GHRHR KLHL25 SPRR2A HELB SFTPA2 CEACAM8 TRIM28 MFAP3L CABP2 TLCD4 SLC7A2 CYP3A4 PAX1 SPARC PDYN KLF5 OR1N2 KRTAP3-3 PSORS1C1 JAK2 THRA GPX5 KRTAP17-1 SSTR4 SCN4A CHML LPAR3 PPEF2 GNAS UNC13B SOX6 GABRA3 CD96 WNT8B RNASE8 LRRC52 SMOX RNF115 CNFN SH3BP4 MTARC2 DEFB108B LRRC74A TSPEAR S100A7 LRRC37A EPB41L2 CSH1 CER1 EDAR ADGRB3 DLEC1 NPHS1 FAM219A DAGLA OR51Q1 EPB41L1 C1orf210 PRAMEF7 KRT9 OR4F15 OR3A3 OR4F17 OR1B1 TMCO4 KRT31 BHLHE40 PRY UGT1A5 CLDN14 KCTD1 RAB4A RGR PMP22 CRABP2 TAS2R8 COL5A1 PGLYRP4 KRTAP12-4 OTOP2 PTX3 KRTAP4-5 TRIM51 LPA MDH1B KRT76 COMT PPIAL4A SYT3 TPPP2 ASCL2 ZNF683 KRT71 CYP2A7 LMOD1 OMA1 OR4N2 PROCR PIMREG CCDC15 ENPP1 LRTM2 CYP24A1 KRTAP5-1 DLX3 FGA HSPB2 ETV5 RNF32 GIMAP8 RNASE12 CRYGB OR56A1 PRAMEF9 GOLGA8G GAA ADAMTSL1 OTUD7B AGAP4 TOX2 ATF3 PALM2AKAP2 SERPINA10 MAGEA2B TMPRSS13 C1QTNF2 IGFBP6 GCK PRR4 LIMS2 RFPL2 IL12B PES1 TAL1 KCNJ5 DPYSL5 CPLX4 KRT1 IGFL4 KCNIP4 KRT16 ATP1A3 AMY1B HOXC9 FASTKD2 DMRTC1 KRTAP10-12 CD69 PLAU DPPA4 CLDN7 MAGEA2 TAF9B BCL2L14 CCL3 ATP6V0D2 CHST2 LIPA CCL1 RNASE2 NBPF11 ARMCX2 TTL CHST1 OR5AU1 RIPK3 AMPD3 RBBP8NL HPGD ADCY6 SOFU1 OR52K2 IVL ZNF593 CAPS2 KRTAP12-1 CMKLR1 C8A CD34 UNC5B FAM110D WNT1 CYP21A2 CSAG3 TNP2 OR1D2 MINK1 NPFFR2 LY6G6D C1S LSR OPALIN NEFL NBPF4 ZNF462 SST APBA2 NNMT ASIC4 TMEM65 PPARA DGKZ OR10G7 ARHGAP32 LDB2 ANO2 PCBP3 KRTAP10-6 SLC4A8 HS3ST6 ENTPD7 EDDM3B COL15A1

Column: pone.0013020.s016.xls-Sheet1-Unnamed_11
Caption: were enriched with H3K27Me3, and 548 promoters were bound by Suz12 (Table S3, S4, **S5**)  List of SUZ12 target genes in RL cells(0.17 MB XLS)  Click here for additional data file
Genes (426): STRIP1 NBPF1 BLVRA PRKCZ BPIFB2 VAX2 RBMY1F ARTN TNN CCL19 KRT86 FOXD4L1 GAGE7 PGM5 C3 GRID1 TMPRSS6 STON1 NBPF8 CYP2A13 CKMT1A ADGRA1 PITX2 SH3BP4 EPHA2 FANK1 ISM2 RBMY1B ZIC3 DEFA1 NIPSNAP1 MUCL3 DAP3 SCIN PANX3 RBMY1A1 HIPK4 PROP1 KRTAP10-4 GLI2 SLC35D2 NRG2 GPR3 PLXNB1 TMPRSS13 KRTAP12-4 EPHB3 SIM1 LHX6 TMEM121 CYP2A7 GAGE1 C4A CACNA1C PIP5K1C PPFIA4 ZNF558 CYP21A2 MACROH2A2 CHD4 ANKRD50 LDB1 GSDMD ANPEP KLF5 LRRC37A CLDN4 BCL2L14 RASSF8 COL7A1 ENTPD8 CD4 MAOA SLC38A5 AHRR HSD17B1 ENTREP3 MTNR1B MYL3 CCDC74A ABHD1 MPP3 SZT2 FBXO25 SOX5 HSH2D RUNX1T1 KCND2 DLK1 SLC7A14 TMEM74B MTMR3 ZMAT4 TRPM5 LHX5 AMACR CFAP100 CDHR5 GLIS1 C6orf118 NXNL2 RBSN SVIL KIRREL3 ATP9B SMN1 GBA1 RARRES2 TPSAB1 GDA NEUROD2 DPP6 BAGE3 DDX56 G0S2 TNS1 CYB561 TAF1L KCNN4 KMT2C SORBS2 GAS6 EPS8L3 ATXN7L1 ACKR1 RNASE4 AHNAK PPP1R1B FKBP4 DGKZ HECW2 ANKRD7 ZNF568 GCKR KCNK10 TCP10L CHAT NSF NLGN2 ADGRB3 CIB3 ZFP37 ARHGAP20 SGK2 CGREF1 ADCY6 CRIM1 LRP5 HIC2 NME6 ISLR NAP1L2 GAPDHS GUCA2A CAP2 LIF KRT84 ZNF667 GLRX3 FGD1 ATP2B2 GFRA2 UGT2B15 KCNC1 SLC32A1 COL1A1 C7orf33 SCGB1A1 YY1AP1 RAB8A HOXB6 ADSS2 CIC SCT CLN3 WHR1 NUDT12 OR2W3 ECE2 GNPTG P4HA2 CDK18 KRTAP12-3 SNAPC4 TRIM73 NBPF9 FEZF2 TAF9B ZNF239 SLC45A2 MARCHF10 NR2E1 KRTAP10-12 BAGE SELENBP1 TMEM87B CHD2 TRIM44 TAL1 CIMAP1A TNP1 SNCA COLEC11 TSSK2 BEST2 IKZF2 ALG9 SNORC APOH IL11RA TPGS2 COL5A3 NFIX GRID2 RIMS4 WDR82 SP8 TSPAN33 ELMOD1 CALY ZSCAN22 TPSB2 CACNG7 VSIG8 SLC44A4 AFDN WNT5B FILIP1 CNTN4 ANG WNT1 KCNJ4 SPACA3 PHOX2B CHUK CLDN1 RHOBTB3 TJP1 DLEC1 IGF2 NLRP4 KIAA1328 MACROD1 PRIMA1 GCNT4 SLC22A13 SDHC TUBGCP5 FTSJ1 TSPAN14 TGM2 SLC18A3 PTGER1 OR4A16 BAGE4 CLEC4A YY1 UNC5A GAGE4 VSTM2L MPZ TFAP2B DOCK1 HPDL PTGER2 ATP9A SUN1 CNIH3 PSG1 FZR1 PKP2 MEOX2 MYO18B FOXD4L4 ATP1A3 CPNE6 PRKCB PSORS1C2 LRTM1 PANX2 NCOA2 LHFPL3 CCL17 COL18A1 VCX2 PSORS1C1 UCN2 DUOX2 PAX7 SDK2 RARRES1 AP3B2 ARHGAP29 ZNF707 KATNAL2 GYG2 KRTAP10-8 CD300A SYNCRIP MOBP TBX4 TRIM28 OR4S1 SUN5 DUX1 TUB BCAR3 EPHA10 DUX4 CACNA2D3 CPXM2 PRR4 HSPG2 PDE4A CLDN14 CYP2A6 ESS2 DCUN1D1 SBSN FKBP6 PTGDR HNF4A FRMD1 MAGI3 CPT1A SEMA4C HAL RDH8 FCMR OPTC CEP72 TAFA5 LCN1 AADAC CADM3 GIPC1 GAGE8 PDCD6 SYT3 ASIC2 NBPF10 HACD4 KRTAP10-3 GAGE5 GPR101 BOC FEZ1 RAB6C FOXD4L3 RASGEF1C ADAMTS15 KRTAP10-7 SCARA5 TTLL3 HLF MADCAM1 NBPF11 FBXL22 TLX3 VWF TRIM62 PSG4 KLRC1 OR51D1 HYLS1 SLC22A17 VCP GPR162 CBX2 NAT8 GATA2 MC3R TSPEAR SYT7 INF2 SLC6A20 CRMP1 DHX32 KLK2 IFIT1B CYP2D6 GAGE6 MMEL1 FAM217A CD7 CABS1 TLR2 ARNT2 ADSS1 DNAJB8 MRGPRX4 DMRT1 LRRC55 BMP8B PCDH7 NTAN1 PTPRF SCGB1D1 OXCT2 C4B CCN2 LIPA RPH3A FANCG MN1 PRKAR1B BAGE5 COL5A1 CCDC74B H1-7 FGD5 MAGEA3 DGKI GGTLC2 ITGA5 CALN1 BPIFB3 FNDC4 AXL RBMY1D DYNC2LI1 MTSS1 PHLDB1 FLRT1 HOXB7 PRLH

Column: pone.0013020.s012.xls-Sheet1-Supplmental_Table_1_List_of_MRIs_associate_the_Promoter_of_genes
Caption: list of MRIs located in the 5′-end of the genes can be found in **Table S1**  List of MRIs associated with gene promoters in RL cells.(1.08 MB XLS)  Click here for additional data file
Genes (1812): GNAI1 SIX3 LRRTM1 CNTFR GPR146 ADGRL1 TSHZ3 FGFR1 NT5E ZNRF3 FAM47A ENDOD1 ZNF112 ACSS3 PURB FBXO44 NRP2 VSX1 SDC3 CITED4 DBNDD2 FAM20A ZDHHC11 AFDN NKX2-3 ESR1 CCDC146 CFAP74 SPHK1 PARD6A SPRY1 GRAMD2B PMEPA1 SLC47A1 ZNF593 MGARP KRABD3 LONRF3 SLX1B UAP1L1 B4GALNT3 CFAP91 CBR1 FMN2 OSBPL2 SCTR UCN FRMD5 TACC2 PCDHB3 MS4A13 DLG5 TEX2 KDM5B ACP4 FOXB1 WWTR1 EPHB2 FREM2 SLC25A22 FBXL15 GDNF ECEL1 CD14 COL25A1 DKK1 EMX1 CTAGE1 DND1 ADRA2B FOXRED2 GALR1 CYP1A1 DUSP28 ADAMTS14 GPC5 KBTBD6 KRT82 GRP PLLP ATP1B1 HSPA12B CYP26C1 FZD10 PLEKHG5 FZD5 ZNF483 YPEL1 IQSEC2 NKX2-1 EVA1C ARHGEF17 PDX1 MGAT5B ANKMY1 FOXC1 BMP7 BMERB1 ZNF385B SLC5A5 GPR26 BAD TNNI3 ARHGAP21 PCDHAC2 HECTD2 SLC2A13 TMEFF2 HECTD3 RHOT2 SIX2 DPP4 NPBWR2 GPR50 PTPRG PON1 TRNP1 NOX5 TNFRSF6B CKB NTSR1 GPRIN1 COL27A1 ISL2 SLC22A17 KCNH6 PCED1A NHLH2 TRIM67 GYG2 FLRT1 MC5R TSPYL5 JPH1 KAT2A C3orf70 ZCCHC24 NR1D1 NOS1AP GSTP1 GJB3 PDIA2 SLC6A20 FOXF1 CENPB SPPL2C KLHDC1 MYADM GABRA2 PLSCR4 CCDC148 EPDR1 ZNF511 CLEC1A PRKAR1B TPTE PLXND1 YWHAQ SPEF2 SRP68 EXOC3L1 AEBP1 AKIP1 HHATL ANO5 MDFIC THNSL1 HES6 PCDH17 GPX4 IL4R ALDH3B1 PCDHB8 CD164L2 PYGO1 GPM6B HS3ST2 KCNB1 IGFBP1 RUBCNL ENKUR TUBB2B ACTN2 SPON2 VAX2 WNT1 FERMT1 TRIM36 KIFC2 MTMR7 PRLHR POTEE RGPD1 UBXN10 DUX4 GAS7 PCDHGA1 FREM1 PDE6B BMPR1B AJUBA IRS1 CDH11 SSTR5 STX10 THAP4 GGACT HECW1 H3C6 PPP2R2C ZNF80 SLC25A2 C10orf53 HIC1 RASD1 NPEPL1 DRAP1 RTN4RL1 FAM217B HEBP1 TPBG FHL2 KLHDC7B SDCBP2 TNFRSF10B CYBRD1 DPPA5 CREG2 SFRP5 FZD1 ZIC1 TESC HOXD13 KCNMA1 RRAD ARHGAP29 WDR83OS MKX FIGNL2 MOCOS HTR2C PRMT1 BMPER BTBD6 IL36B NGB APRT ACD GSTM3 MYRIP LYSMD4 NOC2L ALLC OLFML2A MYL5 POU3F1 ZFYVE28 ST6GALNAC5 PAX2 SOWAHB HLA-B TUBB8 EPPK1 PKDREJ CYP4F2 GAPDHS ZNF697 PLXNC1 GBGT1 CDH1 H4C7 SFMBT2 KIF26B WDR86 SOX18 RXFP4 ATOH8 FZD9 GPR152 ZNF540 AMOTL1 PRIMA1 CARNS1 SP4 MAFB PCDHB7 ENC1 EIF4E3 PCDHA4 SEPTIN10 LEP DPYSL5 GPR35 RFNG TRIM71 SLC2A1 FLNC TMED1 PLS3 CDH16 SLC25A29 LRFN1 NEFH PKNOX1 SPATA33 CCNJL S1PR4 TAC1 ARRB1 FAM133A DPM1 SMPD3 FERMT2 ACER1 ACTRT3 FKBP10 FOXQ1 TLX2 VCAN GRB14 ZNF285 KCNN2 ZNF337 OCLN FRY PELI2 MFN2 MT3 OMP KLHL17 ROM1 MAST3 KRTAP4-2 SPHKAP AMIGO3 ASCL4 PCDHGA10 ENPP1 CLGN GPR150 GALR3 RXFP3 FOXF2 CDA IGDCC3 REEP6 ST6GALNAC2 SYT15 SLC6A19 MAPK11 BMP3 MACROD2 OPN3 KRT19 OSR2 ART3 PLPPR5 GMPPA CTU1 FUT7 PLA2G4C CREB3L1 ULK1 IL17D AP2A2 CDCP1 TIE1 FGFR2 GATA4 PRSS3 PLPP3 RPS6KA3 NPM2 CLDN9 ADIRF ZBTB46 HOXA6 SH3GL2 PASK HS6ST1 HES5 DAB1 SLC9A2 CNPY1 BARHL2 METRNL CDH22 PNLDC1 TCERG1L FOXI2 VMO1 TGFBI HEY2 HCN1 TRIM74 SP7 CLIC3 NSG1 ADAMTS17 NPY1R SPOCK2 DNAAF9 PCDHA5 CDHR5 CAPN2 ADAMTS5 PCDH19 PPCS SOX15 H2BC9 ANKRD30A OSR1 FAM181B GPHN BMP4 OLIG2 CNNM1 LRP2 DLX3 FKBP9 OTP EOMES KCTD8 RASSF5 FUT4 TFAP2B CDH13 INKA1 ASIC4 ABLIM2 MSC RPS6KA4 TBC1D16 RCOR2 NKX2-2 ZNF22 GPS1 MOXD1 MRC2 ITGB8 PLK2 TCFL5 SLFN5 TFAP2E SMIM8 MIXL1 ANTKMT FCN3 PLEKHN1 SP5 FGFRL1 CCDC68 CRIP1 H2AJ HOXD1 SLC2A14 HOXC5 TRABD KCNH1 SLITRK3 C9orf72 ITGA8 ISG20 TENT5A TAS1R2 KREMEN1 SPDYA ZXDA FNBP1 KCNS2 TMEM17 PTX3 CSRP2 MTARC2 SHROOM2 CAMK2G BOLA2 PTGER3 LHX2 PRRG1 ABHD17B ST8SIA5 YIPF2 DUOXA1 PADI2 MT1A RTL6 AKAP12 PCDHA13 DUSP6 NSD1 PRDM9 EFNA1 FBXO46 SYT12 BSN KCTD20 CAPN1 PNMA8A PRDM12 DHX16 PTK7 NEFM CREBBP PRPF40B RNF150 GALNT3 FZD7 MGAT3 GATA5 GALNT18 C1orf115 BOLL SLC4A11 DIRAS3 GNG11 JARID2 RAMP1 FOSL1 CPSF1 NBEA MYOD1 RAMP2 ADAM23 SF3B5 C1QL4 HHIPL1 CHSY3 STRADB OLIG1 DAAM2 DGKZ FRZB COX6A2 COL24A1 SLC18A3 HAS3 CTTNBP2 SLC16A12 SLFN11 DGKQ TBX18 CHRNA10 PTGFR CHCHD6 NEK5 CCNI2 AMER1 ZNF502 WDR13 FADS6 GPNMB USH1G EGFR DRC5 CYP2R1 PHPT1 ACSL6 CEBPA HOXB2 SEPTIN8 CHST7 CPEB1 BNC1 FAM43B PEX11G CRYBA4 MTUS1 IRF2BP1 RBM44 PRODH FAM89A IRX1 ROBO3 LHX3 AKT1 KCNQ4 DNAH9 IRF2BPL FAM47B CRYGD UNC5C IHO1 HS3ST6 ITGB4 ZNF628 ZFP30 DRD1 ABHD16B MAMDC4 VWC2 KCNA6 ZNF785 KRTAP10-12 SLC25A21 COCH DNPH1 TBCEL PIR TBX20 ATL3 RASGRF1 CHRDL2 ARFRP1 ATP2B2 RFX4 VPS4A PRDM14 PACSIN2 KCND3 HOXD11 PEPD FRMD1 PTGER2 APBA1 BMAL1 MAP7 CR1L SLC15A1 ALOX15 SLC7A14 PDLIM7 FOXL1 PCDHB15 PTPRE GRIK3 TRAK2 KL RSPO4 PTGDR SACK1G PDE4A OAT SEZ6L2 HES4 HOXA5 TRIM50 H2AB2 SLC38A3 NKX6-1 ACP1 FAH MPPED1 C10orf71 ARHGAP10 TESMIN PCDHGA7 KCNA3 TSSK2 HELT C8G PCDHGA11 PSAPL1 FRMD6 RYR3 SLC26A4 CCDC93 PERP SEMA6C KCTD7 BMP2 APP CYP26A1 ARHGAP20 CLDN4 KCNA7 ONECUT3 UNKL LIN7C RNF220 SPTSSB STKLD1 AQP2 PLCL1 EFNA3 CIMAP1A HTRA1 CABLES2 ZNF512B MSX2 DSCAM POTEF GJA3 PCDHA11 HOXA13 CTDSP2 CTSL NEFL RASSF8 MAFG WWC2 HUNK ADM VLDLR SELENBP1 RHBDL1 FZD8 ARRDC4 BEGAIN RFX6 EPHB3 ALDH1L2 SIGMAR1 TTLL10 NLK CXCL16 HAPLN1 C8orf82 OR6V1 ABCB6 ELFN1 CTNND2 INHA NOXO1 PLD1 TWIST1 JAM3 PPFIA1 ABCC8 ELAPOR2 LHX6 ACP6 OTX2 PCDHB12 ACTL7B CYB5A PRXL2A DLK2 SH3RF3 PGM2L1 HAND1 LBX2 DBX2 CALN1 GSX1 SLC26A5 C7orf57 SLC6A3 DMGDH P3H4 HERC6 KDF1 NMU CDC50B PRKACG NPAS2 EPHA6 SAMD5 MICU3 NRBP2 NR2F1 NXPH3 RPS6KA2 NKX6-2 PRR19 NPR1 THBD NT5C PSMB11 LDLRAD4 PITX3 RHOD ECHDC2 AATF CDH2 WDFY1 CCDC117 OGG1 PCDHGB3 SOX17 TDRP COX19 RHOB DTNB NFIX ARL4A INA PALM2AKAP2 BARX1 NTF3 DDX43 TMPRSS2 RILPL1 PSMB10 BRSK2 GALR2 DLL4 FAM163A SLFNL1 PLAUR PTPRM FLT1 SIM2 IFI27 SHISA3 MYF5 DDX27 SNAP91 ZFTRAF1 DNAJC5G MCUB P3H2 C2CD2 GPR176 EPB41L5 SEMA6B ZMYND11 PPP1R16A FAM221A REEP1 SLX9 PTGER1 KBTBD7 PAOX COMP MRAP2 GCFC2 NPB NOG UNC5B EPHA1 SLC25A51 RAD9A SPIRE1 SEMA4D GPR27 RPRML ADRA1D CACNG1 IDUA PPFIA2 HSF2BP LITAF RBM43 TLNRD1 SDK1 PDE4D OR52W1 GPR157 KLHL30 ST3GAL5 DIXDC1 CSPG4 UNCX AP1M2 RNF149 EDIL3 LTBP2 RPL37 CHRD TERT ZBTB6 JPH4 RARRES1 TP73 EFS NDUFA1 DSP SPG7 IRF4 NRN1L PGAP4 SERTM1 DCAF4L1 CPLX2 OLFML2B COL6A1 SHCBP1L ZFP3 PTH2 KCTD12 CREB3L2 FNBP1L PAX6 PCSK4 PCDHAC1 CMTM4 PLXDC2 CLDN18 PARP3 MUC6 LYSMD2 CREB3L3 ENDOG HSF5 BTG3 SRD5A2 TRMT10B FEM1A TIMM29 TMEM181 WWC1 DNAJA4 AFAP1 SHANK1 TEKT5 PKP4 NFU1 PLA2G7 PTGIR TTYH3 RAPGEF3 HPDL GUCY1A1 LRRC3 UGGT2 ZNF662 BTC YJU2 WRAP73 GNMT RRP7A SKOR1 INSM1 CHD5 DGKD TOX TOM1L1 PDGFA ETNK2 NPTX2 PCDHA2 KCNF1 TLR2 PCSK6 SDF4 CEBPD SALL3 TUBGCP2 PEX7 SLC37A2 PCDHA10 RSRP1 GALNT16 DPYSL4 BHLHE23 CHRNA3 SYNM PAX9 BAIAP2 DGKK RBBP8NL CNTLN LPIN3 P3H3 CYP7B1 CSF1 TBX10 SLC26A8 SYDE2 NEURL1 SLC39A10 YBX2 GHR IGSF9B KCTD15 BLVRA ELAVL3 TMPRSS3 GFER TNFRSF1B CCDC87 LRRC73 PDE4B KIF1A EYA4 SHISA5 HTR1B HOXB8 ZSWIM5 TMEFF1 ABCC4 GRIK1 M1AP TSKU PRDM8 FOXE3 SOHLH1 SLC27A2 FLVCR1 ANO1 BORCS6 OTOP2 ANO7 DIO3 MAN2A2 GATD1 B3GNT9 CBX7 MAOA RNF123 P4HA3 ATRN PPP1R3D RPUSD1 HAGH TLR5 GPAA1 GRB10 IGSF9 ABCD3 FAT4 DLX2 PARM1 FZD2 ASPHD1 P4HA2 RIN3 NEXMIF ZXDC MACF1 SYNJ2 EN2 PRRT2 MDFI JPH3 KCNK17 REC8 NPR3 SOWAHA GALNT13 KIAA0930 THY1 NKPD1 HYI LMF2 S1PR1 GALNT11 HS3ST3B1 LBX1 RASGRF2 CLMB OVOL1 HLA-F TRIM9 NAA60 THBS1 HTR5A B3GALT6 NSMF IFT70A PLA2R1 AXIN2 NR0B1 GPR78 HDAC10 TSPAN5 LIMD2 TNFAIP2 TFAP2C RIC3 CELSR2 LAYN NNAT KRT7 FBXO36 KCNJ11 UFSP1 HSPA2 ARID3B KCNV2 TTC22 DLGAP1 SLC22A7 PCDHGA2 FNIP1 ARSD CACNA1B PRLH CNKSR1 CACNG4 ECRG4 FOXL2 RHPN2 FBN2 FBXL13 PCDHA8 SNTB1 CLDN3 FBN3 CTBP2 ONECUT1 METRN KLF1 TNFRSF8 APC2 PKP1 DOCK4 GSG1L SKI CIDEA AVPI1 EME2 ADAMTSL4 SMURF1 DUOX2 NODAL SLC49A3 SOWAHC MXD4 PTCHD3 UTP11 RNF130 LCMT2 MLNR MMP28 EMX2 FSTL4 UST PCDHGA6 ABCA5 BMP8B SEMA5A LSAMP OTX1 CACNG5 TMTC1 HS3ST1 OPLAH PAX1 FOXI1 KCNA2 CHST2 MLXIPL H2BC26 SDC4 KLF14 SHANK3 TAS1R3 POU5F2 OVOL2 ISYNA1 VPS26C TUB THEMIS2 CHMP1A CAMK2N2 LRIG3 STK25 NGFR NHERF2 EXOC3L2 STOX2 GPR39 LRATD2 CDC14B NTN4 TPM1 CDKN1C KCNC1 GJC1 RGMA KDM2A CHRND WHRN FBXW5 EEPD1 NOS1 HSPB9 NLRX1 SERTAD4 ZNF277 OXTR BMP6 SOX21 FAM133B DUSP4 TMEM74B ZMAT4 KRTCAP2 MRPL22 FGF6 HOXD3 SDC2 NPBWR1 EPX RET SAMD4A CLDN5 KIF26A SURF4 KCNS3 ACY3 PHETA1 GGN KLF5 B3GALNT1 ACSBG2 PCDHGB7 ZNF518B EDARADD ITGA11 SOX10 SALL1 RPP25 RAB11FIP4 TST CD47 GAS2L2 C1QTNF9 TSSK6 CCDC40 DNAH6 ARPP21 DUOXA2 SIX6 PGF CEP350 ARAP1 CAMK4 CRHBP SPEG SIAE ORM1 IRX5 KRTAP10-7 CNOT3 CDC42BPA KDM2B GPR31 GATA3 PCDHA6 LPL CACNA1S ADORA2B CDC42BPB PLCE1 CBLN1 ATP8A2 LOXL1 PAMR1 AIRE LRRN1 SSTR1 TBX2 NETO1 MAP4 SVIL IGF1R HOXA4 ENOSF1 MT1M NBPF1 GAB1 SLITRK2 ZMYND15 HHEX TRAPPC6A HDGFL3 UROD RNF26 CRHR1 ZNF414 ABTB2 HMGA2 PCDHA12 PCDHA7 FBXL14 DZIP1 PCDHA9 CDK20 WDFY3 CHTF18 GPER1 MPST SSTR3 RXRG SEMA3F DACT1 KLF4 NPY NHP2 GRM1 HOOK1 RASSF10 PRRX1 RABGGTA PAM PIGM SLIT2 FMNL2 RANBP1 SLC26A11 TBC1D10C PAQR9 SYNDIG1 DHX58 CFAP144 CYP1B1 SLC35F3 CLEC4G SOCS2 MAP3K11 PRPH PCDHGA3 KLF15 NTNG2 SLC6A4 ADRA2A SOX4 BOLA2B GPR75 BMP8A LGALSL ZFP36L2 TRMT2A CA5B SLC44A3 BTN1A1 HERPUD2 SFRP4 GPC4 CCIN DUOX1 NDUFA13 SMARCA4 GDPD3 PDE4DIP BIN1 GFRA2 FBLIM1 PCDH7 NOX4 EMILIN3 ZNF704 NID2 LHFPL3 NPW CRMP1 ADAMTS20 ZNF514 OPHN1 ALDH1A2 CABP4 HOXB13 ST8SIA1 GUCY1A2 CARTPT MEIS1 TMEM98 DGCR6 RYR2 CFAP44 RNF208 SLC6A2 LRRC14 SLC35F1 SULT1A3 ISM2 PROSER2 GNG3 SPOCK1 KCNT1 TFF1 NCAPH2 KCNG3 ADO CACNB4 FBXO41 TRIM72 NALCN ZNF677 NKD2 MAGOH KCNV1 CTDSPL ABTB3 ANK1 TEKT3 UTS2R IRX4 CLSTN2 KHDRBS3 ASIC2 ADGRB1 TIGD3 SOX13 DLK1 ACTR5 CATSPER2 GRIN2A CACNA2D3 LMF1 NETO2 GCA SLC4A4 MAML1 LATS2 ISLR2 FGFR3 DCBLD2 GRIN2C GFOD1 GJB2 TRIM47 KIF6 HBQ1 CHST13 ANGPTL2 KCTD14 HENMT1 COL9A3 ALOXE3 RFPL3 KLHL40 BARX2 EFNA5 MAPK8IP1 CELSR3 WDR59 FGF19 KCNK5 DCPH1 RUNDC3B SNX18 FAAH CEMIP PSMD5 CABP7 C1QL1 KCNK9 AQP5 PLEC JAG2 HOMER3 DLGAP4 ADAM11 TMEM89 GABRB2 ABO GPR37 GPT OPN1SW BSCL2 RAP2B TTC9B PLAGL1 FRMD4B MAP6 TCEAL4 DIABLO MAPDA CYP26B1 FABP3 KCNIP3 HOXC9 CELSR1 ADRA2C FGF4 RBP7 SUMO3 IRX2 FLI1 TCF7L1 SOSTDC1 PCDHGB5 GCC2 NOTCH3 ENOX1 DDAH1 PTF1A TENT5B OR13J1 TSPAN11 C2CD4A ZAP70 PTPN12 PRKG1 SFXN5 SLC16A14 CD93 FBXO27 CHST4 RTN2 KCNB2 DUSP22 DNASE1L2 PRDM13 ZCCHC14 RTKN2 DOC2A LGR4 RFX2 WDR35 SLC13A5 XKR5 SLITRK4 AKR7A3 CCDC89 ALK MAP3K10 CERS3 ADAMTS2 CFAP20DC CLEC14A TDRD6 PKN3 PRXL2C ZBTB16 ARHGEF18 PROK2 SOX1 PIK3R4 FAM43A REEP4 CD1D SATB2 LYPD6 SLITRK5 HYOU1 NDC1 SOX2 DEPDC7 GPR137 ADAM12 PKP2 SYT7 SLC12A7 HHIP PGM5 ARMC10 FGF18 IRX3 LHX1 EML3 B9D2 GPRC5C TRIM65 PDE3A RPRM CDX2 SLC30A9 KRTCAP3 CHRNB4 ZNF831 PPDPF HTR6 SPSB3 SLIT3 SNAP25 NRG1 NPHP3 CBR3 ST6GALNAC3 RND3 ZMYND12 SLC35D3 RSPO3 BICDL2 PCDHGB4 CRTC3 CRHR2 ZNRF4 BHLHE22 MRGBP SOX14 WNT9B ACVR2A BRCA1 CRIM1 CRIP2 GAD1 SCAND3 CCS SLC32A1 GALNT17 HSDL1 SLC22A16 KANK4 JMJD8 CDX1 SACK1H SDR16C5 TBX4 NCOA4 ESYT3 C9orf85 MNX1 DNAAF1 HOXD8 SYT10 CCDC3 P2RY2 DEFB124 SLC25A1 LRRC43 POU4F2 DRC1 PRR15 CLDN1 CDC42BPG ARMH4 MOCS3 GFRA3 PLPP7 PHF6 MST1R C1orf21 TRIM46 ARC STUB1 SGCZ CHDH PCSK9 NRARP P2RX2 IRF7 TMEM42 SYCN ZNF689 CHST8 FAHD1 HES2 CA12 CYP2E1 PACS2 TBKBP1 STK31 CATSPER4 LRATD1 FKBP6 ADCY9 MCC TRIP12 MAFA RNF207 ANGEL1 SCN1B GZF1 EML5 OGDHL NMNAT3 AQP12A KLHL34 SLC7A4 RRAGA TUSC1 ETNPPL DPP6 KCNK6 ABHD12B IBA57 MRAS PCDHGA12 SFSWAP OBSL1 ZNF835 LIPG HACD1 CAPS AADAT PRR18 FAM53A RCAN1 DRD4 SHISA4 CLDN23 DDI1 NACC2 TAFA4 CYP27B1 MEST PEX5L PRUNE2 RD3 PCDHA3 PGCKA1 NUDT16L1 PWWP2B NKX2-8 TGM1 TBL1Y EFCAB12 SCARA3 TSC22D1 WNT7B RAB6B MIMS2 MOCS1 IER2 ZGPAT RIOX1 NR2F2 AGRP WNT5B CCK KRTAP12-3 NDRG4 ADCY8 TMEM91 SPA17 PROKR2 HOXB1 SLC8B1 LTF CYP24A1 GAB4 FBXL6 ANKRD53 ESRP2 EPHA4 RGS22 GPHA2 LARGE1 GSC2 ABLIM3 POTEB ELMO3 NAP1L3 BRICD5 EMP2 MST1 RGS11 SLC24A4 PSD FOXL2NB GPD2 BHMT2 PAK1 BLOC1S3 SH3TC1 GNAS HMX2 FBXO43 CIMIP5 ETV7 HLA-A KIF17 PPP1R7 ADCY4 PC SHB ST8SIA6 CLDN10 KLC3 CAMSAP3 AMH IL17RB MRPS34 PHLPP1 GPR6 USP1 NEUROG2 SLC34A3 HOXB9 VPS37D CLDN11 MATK OXR1 ASCL2 STXBP5L CNKSR3 CRYBB1 ADGRA3 H2AC25 INSR SOX3 VPS16 H3C7 INSM2 LPAR3 ZNF354C KISS1R DYSF ZAR1 EPAS1 ST6GAL2 RNF213 LAMC3 HIGD1B NTN1 ABCA1 SERPINB6 DCAF4L2 ULK2 HRH3 FOXO3 RRAS2 GAS2L3 TAF6L HIPK4 HOXA9 TEKT4 GNB1 PNPLA6 IRS2 GPC1 ITGB5 SEPTIN5 DUSP21 TCIRG1 SLC35E4 FBXO2 RBM15B TEKTL1 PCDHGB6 C11orf68 HECW2 ATOH7 IRF2BP2 FBN1 AGK CD200 PCDHA1 ADGRG2 HERC5 CYP2S1 COL2A1 SHC3 GHRH DERL3 CHRNE
